Paper: PMC8783444
Gene lists read by software from the paper's tables and supplementary files (Rummagene). Names were converted to human gene symbols, whatever the organism studied; row order is not kept.

Column: 13045_2022_Article_1228.nxml--PARP
Caption: PARP1 in adult patients and few cases have been reported in pediatric cohorts [64] (**2**)  List of alterations in PARP1, PARP2, PARP3, BRCA1 and BRCA2 genes in acute leukemia cohortsPARP1PARP2PARP3BRCA1BRCA2
Genes (15): PARP4, PARP15, PARP8, PARP1, TIPARP, PARP10, PARP3, PARP14, PARP11, PARP9, PARP6, PARP12, PARP2, ZC3HAV1, PARP16

Column: 13045_2022_Article_1228.nxml--Gene
Genes (5): PARP2, BRCA2, BRCA1, PARP1, PARP3
